Source: Rummagene, which extracts columns of genes from supplementary tables. Genes are given as human symbols even where the study used another organism, and not in the table's order.

Genes (25): ACOX1, CASK, COL2A1, DLL1, DNAH9, DNASE1, ENPP4, FZD7, GAL3ST1, HAO1, HGSNAT, HYAL1, KCP, KIF2A, MAMDC2, MSI2, MTCL3, PCM1, PRKG1, RAD50, REV3L, RIGI, RTEL1, SLC60A2, SORL1
Column: mmc1.pdf-9-Symbol

Genes (28): ASH1L, BRCA2, CAPRIN1, CEP128, CEP131, COQ5, DGKZ, DNAI7, DZIP1L, EEF1A1, ERG, FTSJ1, GBF1, GTF3C3, HNRNPU, INO80, LENG8, NIPAL2, PAXIP1, PGAP1, SLC36A1, SLC4A1AP, SPTLC1, SQSTM1, TRAPPC8, TTLL3, VWA3B, XDH
Column: mmc1.pdf-10--

Genes (34): ADCK1, ANO8, CAT, CCT5, CEP104, DCLRE1C, DDX18, DDX39B, ENOSF1, ERI1, ETFB, FBXO8, GPN2, HNRNPLL, KIDINS220, LRRC4, LYAR, MGAT5, MMAB, NISCH, PCIF1, PDPK1, PSPC1, RABEPK, RRP1, RSPH1, TMCO4, TRIT1, TTLL10, U2AF2, UVSSA, VEPH1, VTI1A, YLPM1
Column: mmc1.pdf-11-ANKEF1

Genes (17): AKTIP, BMP1, CFAP52, CIMAP3, EPDR1, GALNT11, NEK1, PLK1, PTGER4, RASSF2, SCYL3, SLC25A1, SLC35A2, SP3, TNK2, WAC, WDR43
Column: mmc1.pdf-12-MORN1

Paper: PMC13644484
